Source: Rummagene, which extracts columns of genes from supplementary tables. Genes are given as human symbols even where the study used another organism, and not in the table's order.

Genes (8): PROM1 AFP CD44 KRT19 KIT THY1 ITGA6 CD34
Column: v1.xml-Table_1-Gene_name

Paper: PMC10578060
